Gene lists read by software from the paper's tables and supplementary files (Rummagene). Names were converted to human gene symbols, whatever the organism studied; row order is not kept.

Genes (5): KDM1A, ALOX5, SPP1, MMP2, GAPDH
Column: KJM2-41-e70025.nxml-TABLE_1-Unnamed_0

Paper: PMC12412498
